Paper: PMC9638324
Gene lists read by software from the paper's tables and supplementary files (Rummagene). Names were converted to human gene symbols, whatever the organism studied; row order is not kept.

Column: 10668_2022_Article_2719.nxml--Challenges; 10668_2022_Article_2719.nxml--Unnamed_0
Caption: the linear N-AIVPF-DN and vector N-AIVPF-DM are created and given in Tables 6 and **7**  Vector N-AIVPF-DM for each option to implement DT in SFSSsC1C2C3C4C5C6C7C8C9C10C11C12C13C14C15C16C17C18
Genes (11): PLAC8 C9 C6 C3 BBS9 C12orf57 C7 C4A C5 SUPT20H C2
